Paper: PMC5424097
Source: Rummagene, which extracts columns of genes from supplementary tables. Genes are given as human symbols even where the study used another organism, and not in the table's order.

Column: oncsis20142a.nxml--Unnamed_0
Caption: tumors without TNIK non-amplification as well as the 6 normal tissues. As shown in **Table 4**  Gene expression level changes in GC with TNIK amplificationRSC1A1TAS2R30TAS2R31TAS2R46GPR22TAS2R50KCTD4GPR52AQP4HIST1H1ATAS2R19KCNIP4TMEM14EHIST1H1TRANBP17MAB21L2PSG2OR2B2ADAM20SCN9AIFNKB3GALT2TAS2R20LRRK2ZNF724PZBTB41ZNF460GCNT7RNF148MEGF11GLIPR1L1ESRRGTMEM170BZBED6LRRN3SLC5A3PIK3CASACSMCTP1SESN3PP2D1UTYTET1TRPS1ST7-OT4GDF5OSCOMPDERL3
Genes (6): ERBB2, AXIN1, CTNNB1, FGFR2, ERBB3, APC

Column: oncsis20142a.nxml--Gene
Genes (45): TAS2R19, COMP, TET1, MCTP1, GLIPR1L1, PIK3CA, IFNK, H1-6, AQP4, ZNF460, ZBTB41, ZNF724, TRPS1, UTY, MEGF11, RANBP17, TAS2R30, TMEM170B, TAS2R20, B3GALT2, LRRK2, RNF148, ADAM20, ZBED6, SCN9A, TAS2R46, SLC5A3, TAS2R31, MAB21L2, TAS2R50, OR2B2, GCNT7, SESN3, KCNIP4, LRRN3, KCTD4, H1-1, GPR22, SACS, GPR52, DERL3, DDI2, PP2D1, ESRRG, PSG2
